Paper: PMC8355876
Source: Rummagene, which extracts columns of genes from supplementary tables. Genes are given as human symbols even where the study used another organism, and not in the table's order.

Column: gutjnl-2020-322658supp002.xlsx-Supplementary_Table_15-Unnamed_3
Genes (111): ALOX5AP, AMER2, ARL6, ASZ1, ATP12A, ATP8A2, B3GLCT, BANF2, BCL11B, BFSP1, C1QTNF9, C1QTNF9B, CAPZA2, CAV1, CAV2, CCDC85C, CCNK, CDK8, CDX2, CFAP61, CFTR, CLIP2, CPAP, CRNKL1, CRYBG3, CTTNBP2, CYP46A1, DSTN, DTD1, DZANK1, EGFR, EIF4H, ELN, EML1, EPHA6, EVL, FLT1, FLT3, GABRR3, GPR12, GSX1, GTF2IRD1, GTF3A, HHIPL1, HMGB1, HSPH1, INSM1, KAT14, KATNAL1, KIZ, LANCL2, LAT2, LIMK1, LNX2, MEDAG, MET, MGME1, MIPEP, MTIF3, MTMR6, MTUS2, MYC, NAA20, NKX2-4, NUP58, OVOL2, PABPC3, PAN3, PARP4, PCSK2, PDX1, PET117, POLR1D, POLR3F, POMP, RALGAPA2, RASL11A, RBBP9, RFC2, RIN2, RIOX2, RNF17, RNF6, RPL21, RRBP1, SCP2D1, SEC23B, SETD3, SHISA2, SLC24A3, SLC46A3, SLC7A1, SMIM26, SNX5, SPATA13, ST7, TES, TEX26, TFEC, TMEM132C, TNFRSF19, UBE2L5, UBL3, URAD, USP12, USPL1, VOPP1, WASF3, WNT2, XRN2, ZNF133

Column: gutjnl-2020-322658supp002.xlsx-Supplementary_Table_15-Unnamed_7
Genes (20): BLK, C8orf74, EGFR, FAM167A, LANCL2, MRPS17, MTMR9, NIPSNAP2, PINX1, PRSS51, PRSS55, RP1L1, SEC61G, SEPTIN14, SLC35G5, SOX7, VOPP1, VSTM2A, XKR6, ZNF713

Column: gutjnl-2020-322658supp002.xlsx-Supplementary_Table_15-Unnamed_11
Genes (95): ADAM18, ADAM2, ADAM32, ADAM9, ADGRA2, ADRB3, ALG10, ANK1, ASH2L, BAG4, BCAT1, BHLHE41, BLK, BRF2, CAPZA3, CCDC91, CDC50B, CTSB, DAAM1, DDHD2, DEFB134, DEFB135, DEFB136, DNAI7, DUSP26, EGFR, EIF4EBP1, ERLIN2, ETFRF1, FAM167A, FDFT1, FGFR1, FGFR1OP2, GATA4, GINS4, GOLGA7, GOT1L1, GPAT4, GPR135, HTRA4, IAPP, IDO1, IDO2, INTS13, IRAG2, ITPR2, JKAMP, KAT6A, KCNU1, KRAS, L3HYPDH, LANCL2, LETM2, LMNTD1, LSM1, MAK16, MTMR9, NEIL2, NKX6-3, NSD3, PDE3A, PIK3C2G, PLCZ1, PLEKHA2, PLPBP, PLPP5, POFUT3, PRKCH, PYROXD1, RAB11FIP1, RASSF8, RECQL, RERGL, RNF122, SFRP1, SLC35G5, SLC38A6, SLCO1A2, SLCO1B1, SLCO1B3, SLCO1B3-SLCO1B7, SLCO1C1, SOX5, SSPN, STAR, TACC1, TCIM, TM2D2, TM7SF3, TTI2, UNC5D, VOPP1, XKR6, ZMAT4, ZNF703

Column: gutjnl-2020-322658supp002.xlsx-Supplementary_Table_15-Unnamed_15
Genes (689): AAR2, ABHD12, ABHD15, ABHD16B, ABI2, ACOT8, ACSS1, ACSS2, ACTL10, ACTR5, ADA, ADAM23, ADIG, ADNP, ADRM1, AHCY, AKAP11, ALDH16A1, ALDOC, ALG10, ALG5, ALOX5AP, AMN1, ANKEF1, ANKRD13B, ANKRD60, APCDD1L, APMAP, APRT, ARFGAP1, ARFGEF2, ARFRP1, ARHGAP40, ARL11, ASIP, ASXL1, ATP5F1E, ATP7B, ATP9A, AURKA, B4GALT5, BANF2, BCAS1, BCAS4, BCL2L1, BFSP1, BHLHE23, BICD1, BIRC7, BLCAP, BLMH, BLTP2, BMP7, BOLL, BPI, BPIFA1, BPIFA2, BPIFA3, BPIFB1, BPIFB2, BPIFB3, BPIFB4, BPIFB6, BTBD3, C13orf42, C19orf73, C20orf144, C20orf173, C20orf203, CABLES2, CAPRIN2, CASS4, CASZ1, CBFA2T2, CBFA2T3, CBLN4, CBY2, CCDC122, CCDC169, CCDC169-SOHLH2, CCDC70, CCM2L, CCN5, CCNA1, CD28, CD37, CD40, CD93, CDC50A, CDH22, CDH26, CDH4, CDK5RAP1, CDT1, CEBPB, CENPS, CENPS-CORT, CEP250, CFAP61, CGB1, CGB2, CGB3, CGB5, CGB7, CGB8, CHD6, CHMP4B, CHRNA4, CIMIP1, CIROZ, CLSTN1, CMKLR2, CNBD2, COG3, COL12A1, COL20A1, COL9A3, COMMD7, CORO6, CORT, COX4I2, COX7A2, CPB2, CPD, CPNE1, CPO, CRNKL1, CRYBA1, CSE1L, CST1, CST11, CST2, CST3, CST4, CST5, CST7, CST8, CST9, CST9L, CSTF1, CSTL1, CTCFL, CTLA4, CTNNBIP1, CTNNBL1, CTSA, CTSZ, CTU2, CYBA, CYP20A1, CYP24A1, DBNDD2, DCLK1, DDX11, DDX27, DEFB115, DEFB116, DEFB118, DEFB119, DEFB121, DEFB123, DEFB124, DENND5B, DFFA, DGKH, DHRS12, DHRS13, DHX35, DIDO1, DKKL1, DLEU7, DLGAP4, DNAJC15, DNAJC5, DNM1L, DNMT3B, DNTTIP1, DOK5, DPM1, DSN1, DSTN, DTD1, DUSP15, DYNLRB1, DYTN, DZANK1, E2F1, EBPL, EDEM2, EDN3, EEF1A2, EEF1B2, EFCAB5, EFCAB8, EGFR, EIF2S2, EIF6, ELMO2, EMILIN3, ENOX1, ENTPD6, EPB41L1, EPPIN, EPPIN-WFDC6, EPSTI1, ERAL1, ERGIC2, ERGIC3, ERICH6B, ESD, ESF1, ETFBKMT, EXOSC8, EYA2, EYS, FAM124A, FAM209A, FAM209B, FAM216B, FAM217B, FAM222B, FAM237A, FAR2, FASTKD2, FGD4, FILIP1, FITM2, FKBP1C, FLOT2, FLT3LG, FNDC11, FOXA2, FOXN1, FOXS1, GALNS, GATA5, GCNT7, GDAP1L1, GDF5, GFY, GGT7, GGTLC1, GHRH, GID8, GINS1, GIT1, GMEB2, GNAS, GOSR1, GPALPP1, GPR157, GSS, GTF2F2, GTSF1L, GZF1, H3-5, H6PD, HAO1, HCK, HELZ2, HES5, HM13, HMGB1, HNF4A, HRC, HRH3, HSPD1, HSPE1, HSPE1-MOB4, HTR2A, ICOS, ID1, IFT20, IFT52, IL17C, INO80D, INSM1, INTS6, IPO8, ITCH, JPH2, KASH5, KAT14, KCNA7, KCNB1, KCNG1, KCNK15, KCNQ2, KCNRG, KCNS1, KCTD4, KIAA1755, KIF16B, KIF1B, KIF3B, KIF4B, KIZ, KL, KLF7, KPNA3, KSR1, L3MBTL1, LACC1, LAMA5, LAMP5, LANCL2, LBP, LCP1, LGALS9, LGSN, LHB, LIME1, LIN7B, LPIN3, LRCH1, LRRC63, LSM14B, LYRM9, LZIC, MAB21L1, MACROD2, MAFB, MANBAL, MAP1LC3A, MAPRE1, MARS2, MATN4, MC3R, MCTS2, MDH1B, MEDAG, MGME1, MIMS2, MKKS, MMEL1, MMP24, MMP24OS, MMP9, MOB4, MOCS3, MRGBP, MROH8, MTCL2, MTG2, MVD, MYBL2, MYH7B, MYL9, MYLK2, MYO18A, N4BP2L2, NAA20, NANP, NAPB, NBEA, NBEAL1, NCOA3, NCOA5, NCOA6, NDRG3, NDUFAF5, NDUFS1, NECAB3, NEK8, NELFCD, NEURL2, NFATC2, NFS1, NINL, NKAIN4, NKX2-2, NKX2-4, NLK, NMNAT1, NNAT, NOL4L, NOS2, NPEPL1, NRP2, NSRP1, NTF4, NTSR1, NUFIP1, NUFIP2, NXT1, OCSTAMP, OGFR, OSBPL2, OSER1, OTOR, OVCH1, OVOL2, PABPC1L, PABPN1L, PAK5, PANK4, PARD3B, PARD6B, PAX1, PCIF1, PCK1, PCSK2, PDRG1, PDS5B, PEDS1, PEDS1-UBE2V1, PET117, PEX14, PFDN4, PGD, PHACTR3, PHF11, PHF12, PHF20, PHF3, PI3, PIEZO1, PIGS, PIGT, PIGU, PIH1D1, PIK3CD, PIPOX, PKIG, PKP2, PLAGL2, PLCB1, PLCB4, PLCG1, PLCH2, PLCL1, PLTP, PMEPA1, POFUT1, POLDIP2, POLR3F, PPDPF, PPFIA3, PPP1R16B, PPP1R3D, PRELID3B, PREX1, PROCA1, PROCR, PRPF6, PRXL2B, PSMA7, PTGIS, PTH2, PTK6, PTP4A1, PTPN1, PTPRT, PXMP4, PYGB, R3HDML, RAB22A, RAB34, RAB5IF, RAE1, RALGAPA2, RALGAPB, RALY, RAPH1, RARS1, RBBP8NL, RBBP9, RBL1, RBM12, RBM38, RBM39, RBP7, RBPJL, RCBTB1, REM1, RESF1, RFC3, RFTN2, RFXAP, RIMS4, RIN2, RIPOR3, RNASEH2B, RNF114, RNF166, ROMO1, RPL13A, RPL23A, RPN2, RPRD1B, RPS11, RPS21, RRBP1, RSKR, RTEL1, RTF2, RUBCNL, RUVBL2, SACK1C, SACK1D, SALL4, SAMD10, SAMHD1, SARM1, SATB2, SCAND1, SCP2D1, SDC4, SDF2, SEBOX, SEC23B, SEC61G, SEL1L2, SEMG1, SEMG2, SERINC3, SERP2, SERPINE3, SERTM1, SEZ6, SGK2, SIAH3, SINHCAF, SLA2, SLC12A5, SLC13A2, SLC13A3, SLC17A7, SLC17A9, SLC24A3, SLC25A30, SLC25A33, SLC2A10, SLC2A4RG, SLC2A5, SLC2A7, SLC32A1, SLC35H1, SLC46A1, SLC6A16, SLC6A4, SLC9A8, SLCO4A1, SLPI, SLX4IP, SMAD9, SMIM2, SMIM26, SNAI1, SNAI3, SNAP25, SNRNP70, SNRPB2, SNTA1, SNX21, SNX5, SOHLH2, SPAG4, SPAG5, SPART, SPATA2, SPATA25, SPINT3, SPINT4, SPO11, SPRYD7, SPSB1, SRC, SRMS, SRSF6, SS18L1, SSH2, SSTR4, STARD13, STAU1, STK4, STMN3, STX16, SULF2, SUN5, SUPT6H, SYCP2, SYNDIG1, SYS1, SYT10, TAF4, TAOK1, TASP1, TCFL5, TEAD2, TENM2, TEX26, TFAP2C, TGIF2, TGIF2-RAB5IF, TGM2, THBD, TLCD1, TLDC2, TM9SF4, TMEM201, TMEM272, TMEM97, TMIGD1, TMTC1, TMX4, TNFAIP1, TNFRSF14, TNFRSF6B, TNFSF11, TNNC2, TOMM34, TOP1, TOX2, TP53I13, TP53INP2, TP53RK, TP53TG5, TPD52L2, TPT1, TPX2, TRAF4, TRAPPC2L, TRIM13, TRPC4AP, TRPM4, TSC22D1, TSHZ2, TSPAN11, TTC34, TTI1, TTLL9, TTPAL, TUBB1, UBE2C, UBE2V1, UBE4B, UCKL1, UNC119, UQCC1, USPL1, VAPB, VMA12, VOPP1, VSTM2A, VSTM2L, VSX1, VTN, VWA8, WDFY2, WDR12, WFDC10A, WFDC10B, WFDC11, WFDC12, WFDC13, WFDC2, WFDC3, WFDC5, WFDC6, WFDC8, WFDC9, WSB1, WWC1, XKR7, XRN2, YARS2, YTHDF1, YWHAB, ZBP1, ZBTB46, ZC3H13, ZC3H18, ZDBF2, ZFP64, ZFPM1, ZGPAT, ZHX3, ZMYND8, ZNF133, ZNF334, ZNF335, ZNF337, ZNF341, ZNF512B, ZNF831, ZNFX1, ZSWIM1, ZSWIM3

Column: gutjnl-2020-322658supp002.xlsx-Supplementary_Table_15-Unnamed_19
Genes (102): ADAMTS17, ALDH1A3, ANK1, ANO1, AP3M2, ARRDC4, ASB7, BLK, BLM, C8orf74, CCND1, CERS3, CHD2, CHSY1, CIB1, CRTC3, CTSB, CTTN, DEFB134, DEFB135, DEFB136, DKK4, EGFR, FADD, FAM167A, FAM174B, FDFT1, FES, FGF19, FGF3, FGF4, FURIN, GATA4, GDPGP1, GINS4, GOLGA7, GPAT4, HDDC3, IDH2, IGF1R, IKBKB, IQGAP1, KAT6A, LANCL2, LINS1, LRATD2, LRRC28, LRRK1, LTO1, LYSMD4, MAN2A2, MCTP2, MEF2A, MRGPRF, MRPS17, MTMR9, MYC, MYEOV, NEIL2, NGRN, NIPSNAP2, NKX6-3, NR2F2, PCSK6, PGPEP1L, PINX1, PLAT, POLB, POM121L12, POU5F1B, PPFIA1, PRC1, PRSS51, PRSS55, RCCD1, RGMA, RP1L1, SELENOS, SEMA4B, SEPTIN14, SFRP1, SHANK2, SLC20A2, SLC35G5, SLCO3A1, SMIM38, SNRPA1, SOX7, ST8SIA2, SV2B, SYNM, TPCN2, TTC23, TTLL13, UNC45A, VDAC3, VOPP1, VPS33B, XKR6, ZNF710, ZNF713, ZNF774

Column: gutjnl-2020-322658supp002.xlsx-Supplementary_Table_15-Unnamed_23
Genes (20): ADAM7, BLK, CTSB, DEFB134, DEFB135, DEFB136, DOK2, EGFR, FDFT1, GATA4, GFRA2, LANCL2, MSR1, NEFL, NEFM, NEIL2, SEC61G, VOPP1, VSTM2A, XPO7

Column: gutjnl-2020-322658supp002.xlsx-Supplementary_Table_15-Unnamed_27
Genes (54): ABCC10, BICRAL, C6orf132, CCND3, CNPY3, CRIP3, CUL7, CUL9, DLK2, DNPH1, EGFR, GNMT, GTPBP2, GUCA1A, GUCA1B, KLC4, KLHDC3, LANCL2, LRRC73, MAD2L1BP, MEA1, MRPL2, MRPS10, MRPS17, MRPS18A, NIPSNAP2, PEX39, PEX6, POLH, POLR1C, PPP2R5D, PRPH2, PTCRA, PTK7, RPL7L1, RRP36, RSPH9, SEC61G, SEPTIN14, SLC22A7, SRF, TAF8, TBCC, TJAP1, TRERF1, TTBK1, UBR2, VEGFA, VOPP1, VSTM2A, XPO5, YIPF3, ZNF318, ZNF713

Column: gutjnl-2020-322658supp002.xlsx-Supplementary_Table_15-Unnamed_31
Genes (467): ABCA13, ABCB5, ACHE, ACTL6B, ADAMTS3, ADAP1, ADCY1, ADCYAP1R1, AEBP1, AFDN, AFM, AGFG2, AGMO, AGR2, AGR3, AHR, AHRR, AMPH, ANKMY2, ANLN, ANTXR2, ANXA2R, AOAH, AP4M1, APMAP, AQP1, AREG, ARL4A, ART3, ASB4, ASNS, ATP4B, AVL9, AZGP1, BBS9, BLVRA, BMP3, BMPER, BRD9, BTC, BZW2, C13orf46, C1GALT1, C5orf34, C6, C7, C7orf25, C7orf57, C9, CABS1, CAMK2B, CARD6, CBX3, CCDC127, CCDC152, CCDC158, CCL28, CCM2, CCNG2, CCNI, CCR6, CDC14C, CDC16, CDK13, CENPC, CEP43, CEP72, CFAP299, CFAP97D2, CHAMP1, CHLSN, CHN2, CHST12, CNOT6L, CNPY4, COA1, COBL, COL28A1, COPS6, COX19, COXFA4, CPVL, CREB5, CRHR2, CRPPA, CSN1S1, CSN2, CSN3, CST1, CST2, CST3, CST4, CST5, CST7, CST9, CST9L, CXCL1, CXCL10, CXCL11, CXCL13, CXCL2, CXCL3, CXCL5, CXCL6, CXCL8, CXCL9, CYCS, CYP2W1, CYP3A4, CYP3A43, CYP3A5, CYP3A7, CYP3A7-CYP3A51P, DAB2, DBNL, DCK, DDC, DGKB, DLX5, DLX6, DNAAF5, DNAJB9, DOCK4, DPY19L1, DYNC1I1, EEPD1, EGFLAM, EGFR, EIF3B, ELFN1, ELMO1, EPDR1, EPGN, EPHA5, EPHB4, EPO, EREG, ETV1, EVX1, EXOC3, FAM47E, FAM47E-STBD1, FASTKD4, FBXO24, FBXO4, FDCSP, FERD3L, FGF5, FIGNL1, FKBP14, FKBP9, FOXP2, FRAS1, FYB1, GAL3ST4, GARS1, GAS6, GC, GCK, GDNF, GET4, GGCT, GGTLC1, GHR, GHRHR, GIGYF1, GJC3, GLCCI1, GLI3, GNB2, GPC2, GPNMB, GPR141, GPR31, GPR85, GRB10, GRIFIN, GRK1, GSDME, HDAC9, HECW1, HERPUD2, HIBADH, HJURP, HMGCS1, HNRNPA2B1, HOXA1, HOXA10, HOXA11, HOXA13, HOXA2, HOXA3, HOXA4, HOXA5, HOXA6, HOXA7, HOXA9, HTN1, HTN3, HUS1, HYCC1, ICA1, IGF2BP3, IGFBP1, IGFBP3, IKZF1, IL6, IMMP2L, INHBA, INMT, INTS1, ITGB8, ITPRID1, JAZF1, KBTBD2, KIF25, KLHL7, KSR1, LAMTOR4, LANCL2, LGALS9, LIFR, LRCH4, LRRC14B, LRRC72, LRRN3, LSM5, LYRM9, MACC1, MAD1L1, MAFK, MALSU1, MATCAP2, MBLAC1, MCM7, MEOX2, MEPCE, MINDY4, MIOS, MOB1B, MOSPD3, MRM2, MROH2A, MROH2B, MRPL1, MRPL32, MRPS17, MRPS24, MRPS30, MTHFD2L, MTURN, MUC12, MUC3A, MUC7, MYL7, NACAD, NEUROD6, NFE2L3, NIM1K, NIPSNAP2, NME8, NNT, NOD1, NOS2, NPFFR2, NPSR1, NPVF, NPY, NUDCD3, NUDT1, NUP42, NUP54, NXPH1, NYAP1, OCM2, ODAM, OPRPN, OR2AE1, OSBPL3, OSMR, OXCT1, PAIP1, PARM1, PCOLCE, PDCD6, PDE1C, PDGFA, PDK4, PF4, PF4V1, PGAM2, PHF14, PILRA, PILRB, PKD1L1, PLCXD3, PLEKHA8, PLEKHG4B, PNPLA8, POLD2, POLM, POLR1F, POM121L12, PON1, PON2, PON3, POP7, POU6F2, PPBP, PPP1R17, PPP1R35, PPP1R3A, PPP1R9A, PRDM8, PRKAA1, PRKAR1B, PRKG2, PRPS1L1, PRR15, PRR27, PSMA2, PSMG3, PTGER4, PVRIG, RALA, RAMP3, RAPGEF5, RASA3, RASGEF1B, RASSF6, RCHY1, RHOU, RICTOR, RIMOC1, RPA3, RPL37, SAMTOR, SAP25, SCARB2, SCIN, SCRN1, SDHA, SDHAF3, SDK1, SEC61G, SELENOP, SEM1, SEPTIN11, SEPTIN14, SEPTIN7, SFRP4, SHROOM3, SKAP2, SLC12A9, SLC25A13, SLC4A4, SLC9A3, SLC9D1, SMIM30, SMR3A, SMR3B, SNX10, SNX13, SNX8, SOSTDC1, SOWAHB, SP4, SP8, SPACDR, SPDYE1, SPDYE3, SPMIP4, SPMIP7, SRRT, STAG3, STARD3NL, STATH, STBD1, STEAP1B, STK17A, STPG2, SUGCT, SULT1B1, SULT1E1, SUN1, SUN3, SYNDIG1, SYSRN, TAC1, TAF6, TAX1BP1, TBX20, TFDP1, TFR2, THAP5, THSD7A, TMEM106B, TMEM168, TMEM184A, TMEM196, TMEM225B, TMEM255B, TMEM267, TNS3, TOMM7, TPPP, TRAPPC14, TRIL, TRIM4, TRIP13, TRIP6, TRPM8, TSC22D4, TSPAN13, TTC33, TTLL2, TWIST1, UBE2D4, UFSP1, UGT1A1, UGT1A10, UGT1A3, UGT1A4, UGT1A5, UGT1A6, UGT1A7, UGT1A8, UGT1A9, UGT2A1, UGT2A2, UGT2B11, UGT2B28, UGT2B4, UGT2B7, UMAD1, UNC93A, UPF3A, UPP1, URGCP, URGCP-MRPS24, USP40, VOPP1, VPS41, VSTM2A, VWC2, VWDE, WDR70, WIPF3, YAE1, YKT6, ZAN, ZBED8L, ZBTB35, ZCWPW1, ZDHHC11, ZDHHC11B, ZKSCAN1, ZKSCAN5, ZNF3, ZNF394, ZNF655, ZNF713, ZNF789, ZNRF2, ZPBP, ZSCAN21, ZSCAN25

Column: gutjnl-2020-322658supp002.xlsx-Supplementary_Table_15-Unnamed_35
Genes (534): ABHD16A, ABHD3, ACP3, ADAMTS4, ADCY1, ADGRB1, ADGRD1, AEBP1, AFDN, AGER, AGPAT1, AHRR, AIF1, AKAP11, ALG5, ALOX5AP, ANKRD29, APOA2, APOD, APOM, AQP1, AQP4, ARC, ARHGAP30, ARHGAP39, ARHGEF11, ATF6B, ATG101, ATP12A, ATP4B, ATP6V1G2, ATP7B, AUTS2, AZGP1, B3GALT4, B3GLCT, B4GALT3, BAG6, BANP, BFSP2, BHLHE41, BRCA2, BRD2, BRD9, BTNL2, C13orf42, C13orf46, C1QTNF9, C1QTNF9B, C2, C4A, C4B, C6orf15, C6orf47, C8orf82, CAB39L, CABLES1, CABYR, CAMK2B, CBY2, CCDC122, CCDC127, CCDC169, CCDC169-SOHLH2, CCDC185, CCDC70, CCHCR1, CCNA1, CCR6, CDADC1, CDC16, CDSN, CEP43, CEP72, CFAP126, CFAP92, CFAP97D2, CFB, CHAMP1, CHN2, CHST2, CHST9, CLDN18, CLIC1, CLSTN2, CNBP, COG3, COG6, COL11A2, COMMD5, COPG1, CPAP, CPB2, CPNE4, CRHR2, CSNK1A1L, CSNK2B, CST1, CST2, CST3, CST4, CST5, CST9, CST9L, CTAGE1, CUTA, CYP11B1, CYP11B2, CYP21A2, CYP3A4, CYP3A43, CYP3A5, CYP3A7, CYP3A7-CYP3A51P, CYSLTR2, DAXX, DBNL, DCLK1, DDAH2, DDX39B, DEDD, DGKH, DHRS12, DIPK2A, DISP1, DLEU7, DLGAP1, DNAI7, DNAJC13, DNAJC15, DXO, EFCAB12, EFCC1, EFHC1, EGFL8, EGFR, EHMT2, EIF5A2, ELF1, ENOX1, EPHB1, EPSTI1, ERICH6B, ESCO1, ESD, ETFRF1, ETV3, ETV3L, EVX1, EXOC3, EXOSC8, F11R, FAM124A, FAM135B, FAM216B, FARS2, FCER1G, FGF9, FHIP1A, FKBPL, FNDC3A, FOXO1, FREM2, FRY, GABBR1, GARS1, GAS6, GATA6, GATB, GCK, GGCT, GGTLC1, GHRHR, GJC3, GML, GP9, GPALPP1, GPANK1, GPR31, GPSM3, GPT, GREB1L, GRK1, GSTA1, GSTA2, GSTA3, GSTA4, GSTA5, GTF2F2, H1-10, HLA-A, HLA-B, HLA-C, HLA-DMA, HLA-DMB, HLA-DOA, HLA-DOB, HLA-DPA1, HLA-DPB1, HLA-DQA1, HLA-DQA2, HLA-DQB1, HLA-DQB2, HLA-DRA, HLA-DRB1, HLA-DRB5, HLA-F, HLA-G, HMCES, HMGB1, HOXA1, HOXA10, HOXA11, HOXA13, HOXA2, HOXA3, HOXA4, HOXA5, HOXA6, HOXA7, HOXA9, HRH4, HSD17B8, HSPA1A, HSPA1B, HSPA1L, HSPH1, HTR2A, IFT122, IGFBP1, IGFBP3, IMPACT, INMT, INTS6, IRAG2, ISY1, ISY1-RAB43, ITM2B, ITPR2, JMJD4, JRK, KATNAL1, KBTBD6, KBTBD7, KCNRG, KCTD1, KCTD4, KIF25, KIFC1, KL, KLHDC9, KRAS, KRT6A, KRT6B, KRT6C, KRT7, KRT75, KRT80, KRT81, KRT82, KRT83, KRT84, KRT85, KRT86, LACC1, LAMA3, LANCL2, LATS2, LCP1, LHFPL6, LINGO1, LMNTD1, LPAR6, LRCH1, LRRC14, LRRC14B, LRRC24, LRRC63, LSM2, LST1, LTA, LTB, LY6D, LY6G5B, LY6G5C, LY6G6C, LY6G6D, LY6G6F, LY6G6F-LY6G6D, LY6K, LYNX1, LYNX1-SLURP2, LYPD2, MAB21L1, MBD4, MCCD1, MECOM, MED4, MEDAG, MIB1, MICA, MICB, MICU2, MINDY4, MIPEP, MLNR, MOG, MPIG6B, MPZ, MRPL57, MRPS31, MSH5, MTRF1, MTUS2, MUC20, MUC22, MUC4, MYL7, N4BP2L1, N4BP2L2, NAA16, NBEA, NCOA3, NCR3, NDUFS2, NECTIN4, NELFE, NEU1, NFKBIL1, NHLRC3, NIT1, NOTCH4, NPC1, NR1I3, NR4A1, NRN1, NUDCD3, NUDT15, NUFIP1, OR2AE1, OR2H2, OR2I1, OSBPL1A, PARP4, PBX2, PCP4L1, PDCD6, PDS5B, PFDN2, PFDN6, PGAM2, PHF1, PHF11, PLEKHG4B, POLD2, POLM, POSTN, POU5F1, PPOX, PPP1R16A, PPP1R2, PPT2, PROSER1, PRR15, PRRC2A, PRRT1, PRSS38, PSCA, PSMB8, PSMB9, PSORS1C1, PSORS1C2, PXYLP1, RAB43, RAMACL, RASA2, RASA3, RASSF8, RB1, RBBP8, RCBTB2, RECQL4, RFC3, RFXAP, RGCC, RGL2, RHOU, RING1, RIOK3, RMC1, RNASEH2B, RNASET2, RNF17, RNF5, RPL22L1, RPL8, RPS18, RPS6KA2, RUBCNL, RXFP2, RXRB, SAP18, SAPCD1, SCRN1, SDHA, SDHC, SEC61G, SERP2, SERPINE3, SERTM1, SETDB2, SIAH3, SKA3, SKIC2, SLC25A15, SLC25A30, SLC2A2, SLC33A2, SLC35D4, SLC39A7, SLC44A4, SLC7A1, SLC7A14, SLC9A3, SLC9A9, SLC9D1, SLURP1, SLURP2, SMAD9, SMIM2, SMIM40, SMIM41, SNAP47, SNRPD1, SOHLH2, SOX14, SPART, SPATA13, SPDYE1, SPOCK3, SPSB4, SSPN, STARD13, STOML3, SUCLA2, SULF2, SUPT20H, SUPT3H, SUSD4, SYNGAP1, SYSRN, TAMALIN, TAP1, TAP2, TAPBP, TBC1D2B, TCF19, TEX26, TFDP1, THEM6, TLR5, TMEM108, TMEM14A, TMEM225B, TMEM255B, TMEM272, TNF, TNFRSF19, TNFSF11, TNK2, TNXB, TOMM40L, TPPP, TPT1, TRAM2, TRIM13, TRIM4, TRIP13, TRPC4, TSBP1, TSC22D1, TSTD1, TTC39C, TTLL2, U2SURP, UBD, UBE2L5, UBL3, UFC1, UFM1, UNC93A, UPF3A, USF1, USP21, USPL1, VARS1, VEPH1, VOPP1, VPS52, VSTM2A, VWA7, VWA8, WBP4, WDFY2, WDR46, WHR1, WIPF3, WNT9A, YKT6, ZAR1L, ZBED8L, ZBTB12, ZBTB22, ZBTB38, ZBTB9, ZC3H13, ZDHHC11, ZDHHC11B, ZDHHC20, ZFP57, ZFPM1, ZKSCAN5, ZNF16, ZNF250, ZNF251, ZNF34, ZNF394, ZNF469, ZNF517, ZNF655, ZNF678, ZNF7, ZNF789, ZSCAN25

Column: gutjnl-2020-322658supp002.xlsx-Supplementary_Table_15-Unnamed_39
Genes (9): EGFR, LANCL2, MRPS17, NIPSNAP2, SEC61G, SEPTIN14, VOPP1, VSTM2A, ZNF713
